Paper: PMC5470994
Gene lists read by software from the paper's tables and supplementary files (Rummagene). Names were converted to human gene symbols, whatever the organism studied; row order is not kept.

Column: oncotarget-08-34601-s003.xlsx-Table_S2-Unnamed_1
Caption: of 0.2, we identified 182 significant DE genes in the type 2 diabetic skin (**Supplementary Table 2**)
Genes (143): ABCB5, ADCY1, ALOX12, ANKK1, APOA1, APOBEC3A, ARHGDIG, BCDIN3D, BNC1, BRD1, C16orf89, C1QL2, CASP10, CASP7, CCL18, CCL20, CCR10, CDH3, CEP192, CFAP52, CFAP57, CFD, CHI3L2, CIART, CKB, CLEC3B, CLIC2, COL22A1, COL9A3, COX15, CPXM1, CTSK, CXADR, CXCL10, CXCL11, CXCL13, CXCL9, CYRIB, DLK1, DNALI1, DOK5, DPYS, DTX3L, ELANE, EPOP, EPSTI1, EVPL, FMO3, FOLH1, FXYD1, GBP3, GBP4, GCA, GDF15, GNA14, GNPDA1, GZMB, HAGH, HAS3, HERC6, HILPDA, IDO1, IFI44L, IFIH1, IFIT2, IFIT3, IGFBP6, IP6K2, IRX1, JAK3, KCNK7, KLHDC7B, KRT13, L1CAM, LCN2, LDHA, LGALS1, LIPG, LMTK2, LTBP4, LYN, MRGPRX2, MRPS18B, MUC6, NCAM1, NCAPH2, OAS1, OAS2, OAS3, OLR1, OXSM, PAICS, PARP14, PARP9, PATL2, PAX3, PCDHB6, PCOLCE2, PER1, PGK1, PIPOX, POLR2L, PPP2R3B, PRSS22, PTAFR, PTCH2, PTPRR, PYHIN1, RADIL, RGS11, RGS16, RND1, RSAD2, RUFY4, S100A7A, SAMD3, SCO2, SERPINB11, SERPINB3, SERPINB4, SLC1A3, SP100, SPATA6L, SPP1, SPRR2F, STAR, STAT1, STAT2, STRA6, STYK1, TBC1D3G, TGIF2, TMC2, TNFSF10, TNFSF15, TRAPPC12, TRIM22, ULBP2, WDR20, XDH, ZDHHC11B, ZNF226, ZNF713
